Paper: PMC9398928
Gene lists read by software from the paper's tables and supplementary files (Rummagene). Names were converted to human gene symbols, whatever the organism studied; row order is not kept.

Column: CPT-112-461.nxml--Transport_proteins
Caption: data are not available. For references, the reader is referred to Tables 2 , **3**  Mechanisms of regulation for transporters in the liver aOATP1B1OATP1B3OATP2B1OCT1BCRPBSEPP‐gpMRP2
Genes (5): ABCB11, ABCG2, SLCO1B1, SLCO1B3, SLCO2B1

Column: CPT-112-461-s002.docx-0-Transport_Proteins
Caption: references, the reader is referred to Tables 2 , 3 , 4 ; Tables **[Link]**  Table S3  Click here for additional data file
Genes (8): ABCC3, ABCC4, ABCG2, SLC22A4, SLC22A5, SLC29A1, SLC29A2, SLC47A1
